Paper: PMC5542476
Gene lists read by software from the paper's tables and supplementary files (Rummagene). Names were converted to human gene symbols, whatever the organism studied; row order is not kept.

Column: pone.0182294.s001.xlsx-S1-C-Supplementary_Table_C_Dys-regulation_of_the_20_genes_in_the_8_datasets_of_viral_or_bacterial_infections; pone.0182294.s001.xlsx-S1-D-Supplementary_Table_D_Dys-regulation_of_the_20_genes_in_the_12_datasets_for_infectious_or_autoimmune_diseases; pone.0182294.s001.xlsx-S1-F-Unnamed_1; pone.0182294.s001.xlsx-S1-F-Unnamed_6; pone.0182294.s001.xlsx-S1-F-Unnamed_11
Caption: Table A in **S1 File**  Major expression datasets and lists of selected differentially expressed genes, Table A, The discovery datasets: 20 datasets for infectious or autoimmune diseases. Table B, List of all dys-regulated genes in the 20 discovery datasets. Table C, Dys-regulation of the 20 genes in the 8 datasets of viral or bacterial infections. Table D, Dys-regulation of the 20 genes in the 12 datasets for infectious or autoimmune diseases. Table E, The validation datasets: additional 34 datasets on infectious and autoimmune diseases or cancer. Table F, Performance of single-gene biomarkers with the 20 genes on the 3 datasets of cerebrovascular diseases. Table G, Datasets for investigating disease-specific genes in SLE and sepsis. Table H, Top-ranked genes in SLE. Table I, Top-ranked genes in sepsis. Table J, Datasets for the evaluation of gender and age effect. Table K, Dys-regulation of the 20 genes in SLE and KD for different genders. Table L, Genes with weak correlation with age in 4 datasets.(XLSX)  Click here for additional data file
Genes (19): ANXA3, ARG1, EPSTI1, FCGR1A, HERC5, HP, IFI27, IFI44, IFI44L, IFIT3, IFITM3, IL18R1, ISG15, LCN2, LY6E, MMP9, RSAD2, S100A12, TLR5

Column: pone.0182294.s001.xlsx-S1-H-Supplementary_Table_H_Top-ranked_genes_in_SLE
Genes (13): EPSTI1, HERC5, IFI27, IFI44, IFI44L, IFIH1, IFIT1, IFIT3, ISG15, MX1, OAS1, OASL, RSAD2

Column: pone.0182294.s001.xlsx-S1-I-Supplementary_Table_I_Top-ranked_genes_in_sepsis
Genes (140): ACSL1, ADM, ALOX5AP, ALPL, ANKRD22, ANXA3, AQP9, ARG1, ATP9A, B4GALT5, BCL11B, BIN1, BLOC1S1, BST1, CA4, CCL5, CCND2, CCR7, CD163, CD2, CD247, CD3D, CD55, CD6, CD63, CD8A, CDC25B, CEACAM1, CIRBP, CKAP4, CLC, CLEC4D, CNIH4, CRIP1, CST7, CTSD, CXCL16, CYP1B1, DOCK10, DPEP2, DYSF, EIF4E3, EMILIN2, ETS1, ETS2, EVL, FBL, FCER1G, FKBP5, FLOT1, FNBP4, FOLR3, GADD45A, GK, GNLY, GYG1, GZMA, GZMK, HK3, HLA-DMA, HLA-DMB, HLA-DPA1, HP, IDI1, IFI27, IL18R1, IL18RAP, IL1R2, IL1RN, IL2RB, IL32, IRAK3, ITGAM, ITK, KCNJ2, KLHL2, KLRF1, LCN2, LDHB, LEF1, LILRA3, LILRA5, LMNB1, LPIN1, LRG1, LTB4R, MAL, MMP9, MSRA, MTF1, NFIL3, NQO2, OSCAR, P2RY8, PADI4, PFKFB3, PGD, PGLYRP1, PGS1, PLEKHA1, PRF1, PRKCH, PROK2, PSTPIP2, PTPN4, PYGL, RAB32, RETN, ROPN1L, RPL22, S100A11, S100A12, S100P, SERPINA1, SERPINB1, SH2D1A, SH3GLB1, SHKBP1, SIPA1L2, SLA, SLC22A4, SLC2A3, SLC49A4, SLC9D1, SORT1, SPOCK2, SQOR, STOM, STXBP2, TCN1, TGFBI, TLR4, TLR5, TRIB1, TSPO, TXN, UGCG, ZNF395, ZNF438, ZNF91

Column: pone.0182294.s001.xlsx-S1-K-Supplementary_Table_K_Dys-regulation_of_the_20_genes_in_SLE_and_KD_for_different_genders
Genes (18): ANXA3, ARG1, FCGR1A, HERC5, HP, IFI27, IFI44, IFI44L, IFIT3, IFITM3, IL18R1, ISG15, LCN2, LY6E, MMP9, RSAD2, S100A12, TLR5

Column: pone.0182294.s001.xlsx-S1-L-Supplementary_Table_L_genes_with_weak_correlation_with_age_in_4_datastes
Genes (30): ADGRG1, AGPAT4, ANXA2, APOBEC3G, APOBEC3H, ATP2B4, C1orf21, CACNB3, CDC42EP4, CHN1, FASLG, FCRL6, ITGB1, LPCAT1, NMUR1, OSBPL5, PAPSS2, PDGFRB, PLEKHF1, PPP2R2B, PRDM10, PTGER2, PYHIN1, RBPJ, SLC75A1, SYT11, TGFBR3, TIGIT, TNF, YPEL1

Column: pone.0182294.s001.xlsx-S1-L-Unnamed_2
Genes (49): BACH2, BZW2, CCR7, CD248, CD27, CHD3, CRTC2, DGKA, ECRG4, EDAR, EEIG1, EPHX2, EWSR1, FAM117B, FBLN2, FCGBP, GAMT, HMGA1, IPCEF1, LDHB, LDLRAP1, LEF1, LRRN3, LTB, MMP28, MRPL38, MRPL45, MTA1, MYC, NELL2, NHP2, NOG, NRCAM, OBSCN, PAICS, PDE9A, PEBP1, PHGDH, PLCG1, PRKCSH, RETREG1, RPL13, RPS28, SET, SIRPG, SLC16A10, SLC35H1, SREBF1, TCF7

Column: pone.0182294.s001.xlsx-S1-L-Unnamed_4
Genes (41): AOAH, AP2B1, APH1A, APH1B, ASCL2, CALCOCO2, CARHSP1, CD244, CD84, CHCHD5, CTBS, DEDD, DEF8, ERGIC1, FADD, GADD45B, GDE1, GZMH, KCTD20, LEPROT, LPP, MGST2, NR2C2, NUP214, PPP3R1, R3HCC1, RAB35, SAP30, SLC2A8, SLC46A2, SMUG1, SUSD1, TAF10, TENT5A, TMED1, TMEM120A, TPST2, VAMP5, VENTX, YIPF1, ZDHHC12

Column: pone.0182294.s001.xlsx-S1-L-Unnamed_6
Genes (51): ABLIM1, AKTIP, ALYREF, ARHGEF18, ATP1A1, AXIN2, BNIP3, CCR7, CDR2, CLEC2D, CRIP2, DDX24, DDX47, DDX55, DNMT1, EEIG1, ETS1, FLT3LG, HNRNPM, HSP90AB1, HSPD1, IFT38, IL11RA, IL7R, LEF1, LTA, LTB, MAL, MCM3, METAP1, MFGE8, MTA1, MYC, NELL2, NUP160, PAN2, PASK, PIK3IP1, PRKCA, PRPSAP2, RPL22, SGSM2, SIRPG, SLC7A6, SNRPN, SNURF, SPOCK2, SUSD3, TESPA1, TNFRSF25, YTHDF1

Column: pone.0182294.s001.xlsx-S1-L-Unnamed_8
Genes (14): ADGRG1, AOAH, ASCL2, CX3CR1, FGFBP2, GZMH, LEPROT, LPP, P2RX7, PKN2, SLC31A1, SLC7A7, TCIRG1, TTC17

Column: pone.0182294.s001.xlsx-S1-L-Unnamed_10
Genes (22): ATP6V0E2, BEX4, CCR6, CCR7, CD27, CDR2, KAT2A, LTA, LTB, MAL, MFGE8, MYC, NELL2, NOSIP, PCED1B, PLSCR3, RACK1, STMN3, SUSD3, TNFRSF25, VPREB3, ZSCAN18

Column: pone.0182294.s001.xlsx-S1-L-Unnamed_14
Genes (22): ARHGEF18, BCL11A, CD248, CDR2, COBLL1, CXCR5, DNMT1, DOCK10, EEIG1, EML4, ETS1, FOXO1, IL7R, IRF8, LRRN3, NELL2, PARP1, PRAG1, PUM1, SEL1L3, TMEM41B, VPREB3
